Paper: PMC10743673
Source: Rummagene, which extracts columns of genes from supplementary tables. Genes are given as human symbols even where the study used another organism, and not in the table's order.

Column: ijms-24-17504.nxml--Parent_Protein
Genes (5): KRAS, MBP, PRKCH, MARCKS, EGFR
